Paper: PMC13771270
Gene lists read by software from the paper's tables and supplementary files (Rummagene). Names were converted to human gene symbols, whatever the organism studied; row order is not kept.

Column: Table1.xlsx-Sheet1-Gene
Genes (7): TNP2, FOXO1, SOX17, PRM1, POU5F1, ZBTB16, GAPDH
